Paper: PMC4399746
Source: Rummagene, which extracts columns of genes from supplementary tables. Genes are given as human symbols even where the study used another organism, and not in the table's order.

Column: 12885_2015_1240_MOESM4_ESM.docx-0-ILMN_GENE
Genes (13): BAMBI, CALCRL, CCR2, CD163L1, CFH, CXCL10, JAKMIP2, LIN28B, MUC20, PLAAT3, PRR16, SELENOP, SYNM

Column: 12885_2015_1240_MOESM1_ESM.docx-0-Gene
Genes (7): BCL2L1, BTBD3, CXCL10, CXCR3, GAPDH, MCL1, RND3
